Paper: PMC10084979
Gene lists read by software from the paper's tables and supplementary files (Rummagene). Names were converted to human gene symbols, whatever the organism studied; row order is not kept.

Column: FSN3-11-2012.nxml--Genes
Caption: 2−(∆∆Ct). The gene‐specific real‐time PCR primers used in this work are shown in Table **1**  Gene‐specific primersG6PcPEPCKPEPCK1FBP1Foxo1αTXNIPTrx1GAPDH
Genes (5): FBP1, GAPDH, PCK1, PCK2, TXNIP
